Paper: PMC13554445
Source: Rummagene, which extracts columns of genes from supplementary tables. Genes are given as human symbols even where the study used another organism, and not in the table's order.

Column: mmc1.docx-2-Gene
Genes (106): LGALS3 DRD1 PTGS2 HDAC4 S1PR1 CYP2C19 PGK1 ITGA2B HTR1B MAPK14 HTR2A CDK1 MAPK9 HTR6 AVPR1A ACHE HSD11B2 CYP2D6 CERT1 UGT2B7 VDR MTOR PDE4B CDK2 SMO SHBG PIK3CD FGF2 HMGCR MET BCL2L1 BCHE ADRA2C RORC HSD11B1 ESRRA CYP19A1 KDR ADRA2A CYP2C9 TYMS REN ADORA1 SLC5A1 NR1I3 HDAC8 PCNA MDM2 FASN CYP3A4 PCSK7 PTPN1 PTGS1 ESR1 AKT2 MAPK8 NR1H3 PIK3CB CYP51A1 CSF1R CHRM2 CYP24A1 CAPN2 SLC6A2 SYK ADK CHEK1 ITGAV HTR2B AKT1 ADRA1D AURKB DRD3 AR ADORA2A IL2 ADRA1A AURKA HDAC1 STAT3 ATP1A1 GRIA1 AGTR2 MTNR1B VEGFA ALK ESRRB PSEN2 ROCK1 PIK3CA FGF1 SLC6A4 ADRA2B F7 PRF1 PDE2A F2R HTR2C PIK3CG INSR MAP2K1 IL6ST DRD2 CYP17A1 HSP90AA1 HDAC6

Column: mmc1.docx-4-Core_targets
Genes (5): ESR1 STAT3 HSP90AA1 IL2 VEGFA

Column: mmc1.docx-5-Core_targets; mmc1.docx-6-Core_targets
Genes (10): IL2 STAT3 HSP90AA1 ESR1 VEGFA KDR AKT1 AR PIK3CA MTOR
